Gene lists read by software from the paper's tables and supplementary files (Rummagene). Names were converted to human gene symbols, whatever the organism studied; row order is not kept.

Genes (7): ALYREF DNMT1 DNMT3A DNMT3B NSUN2 NSUN5 TET1
Column: sj-pdf-1-ccx-10.1177_10732748241237414.pdf-0-NSUN5; sj-pdf-1-ccx-10.1177_10732748241237414.pdf-1-NSUN5; sj-pdf-1-ccx-10.1177_10732748241237414.pdf-2-NSUN5; sj-pdf-1-ccx-10.1177_10732748241237414.pdf-3-NSUN5; sj-pdf-1-ccx-10.1177_10732748241237414.pdf-4-NSUN5; and 304 more

Paper: PMC10976492
